Paper: PMC10791779
Gene lists read by software from the paper's tables and supplementary files (Rummagene). Names were converted to human gene symbols, whatever the organism studied; row order is not kept.

Column: fcell-11-1274682.nxml-TABLE_2-Cancer-derived_factor
Genes (5): CTF1, HMGB1, IL6, PDLIM7, ROS1
